Paper: PMC2829385
Gene lists read by software from the paper's tables and supplementary files (Rummagene). Names were converted to human gene symbols, whatever the organism studied; row order is not kept.

Column: v1.xml-Table_1-Unnamed_0
Genes (9): CHEK2, CDK1, MAPK8, ZHX2, PRRT2, PLK3, MAP2K1, CDK2, CHEK1
